Source: Rummagene, which extracts columns of genes from supplementary tables. Genes are given as human symbols even where the study used another organism, and not in the table's order.

Genes (71): SEPTIN3, SLC24A3, MSL3, ZC3H12B, MAP1LC3A, ZXDB, ATRN, PITPNM3, SMARCA4, CLTCL1, MPND, NPAS1, POLR1G, GPR173, CHODL, SEPTIN5, CDKN2D, ZSWIM9, ANGPTL6, CHIC1, TNFRSF11A, PABIR2, SSTR3, ZNF233, ZFY, SLC39A6, CABLES2, CYTH2, WDR88, FTSJ1, DHRS13, ZNF582, HUNK, CALM3, GRIN2D, CHRNA4, SCRT2, GPRASP2, AP1S2, CDH2, KLHL26, KLHL13, TTLL12, SHD, ZGLP1, KCTD1, EPX, USP11, DRICH1, TOP1, PPP6R2, CIC, RNMT, CDH22, PDK3, SERINC3, FAM133A, SUGP2, CCDC120, SPRY3, C1GALT1C1, RNF43, AKAP8, ST13, ATCAY, MAGIX, ANKEF1, CNKSR2, LYPD5, TSPOAP1, MAP7D2
Column: elife-70779-fig8-data2.xlsx-Raw_enrichment_results-Unnamed_2233
Caption: of the adjusted p-value of each term. See also Figure 8—source data 1 and **Figure 8—source data 2**  Enrichment results of the genes in the consensus module (colored ‘turquoise’)

Genes (69): SPC24, NAA20, PKIG, ZFY, NCAM2, ADISSP, AR, DNAJB7, VPREB3, CDH7, SEZ6, TMEM143, TENM1, SNAP25, MIS18A, GGT7, KIAA0753, EIF1AX, SYP, UBXN6, FOSB, ZNF519, GID8, FRMPD4, ARMC6, WDR45, SYAP1, ZNF667, ZNF235, KLHL34, BEX1, MOCOS, B4GALT6, TCF20, CDH2, CARM1, ELFN2, WDR44, CRTC1, FSD1, TSPYL2, LMTK3, FDX2, ICAM5, ZNF41, SLC16A2, MTMR4, DACT3, LANCL3, RNF43, KCNJ14, EEF2, ZNF285, DIAPH2, PNPLA5, ARHGEF9, LRP3, PAFAH1B3, PORCN, KCNQ2, TP53RK, GNB1L, SEPTIN5, BBC3, FAM110A, PTPRT, RTL8B, WIZ, SBF1
Column: elife-70779-fig8-data2.xlsx-Raw_enrichment_results-Unnamed_2234
Caption: of the adjusted p-value of each term. See also Figure 8—source data 1 and **Figure 8—source data 2**  Enrichment results of the genes in the consensus module (colored ‘turquoise’)

Genes (69): L3MBTL2, MPND, TSPAN7, RAB3D, DCAF12L2, IQSEC2, MAPK8IP2, RTL10, CHRNA4, ZNF285, MTMR4, GPI, HOMER3, STMN3, ARVCF, AP1M1, MEIS3, ZGLP1, GIT1, PDXP, SLC2A11, TCEAL1, TMEM74B, RBBP7, SLC25A42, PDE4A, SULT2B1, YIPF2, PRR19, KCNK15, BTBD3, PJA1, ZNF229, ZBTB7A, PPM1E, RRP7A, SYNGR4, LOC122526780, TRIM37, RTN2, ADAMTS5, TMX3, ELK1, CFAP61, SULF2, GAREM1, SEMA6B, CYTH2, NEXMIF, PRPS2, SMIM10L2A, B4GALT6, ZFP28, PCDH19, CNKSR2, URB1, CACNA1F, EBP, CDC25B, AMER1, PNPLA3, SRSF6, MAGIX, ESCO1, GSS, FHOD3, ZCCHC12, SMPX, STRN4
Column: elife-70779-fig8-data2.xlsx-Raw_enrichment_results-Unnamed_2235
Caption: of the adjusted p-value of each term. See also Figure 8—source data 1 and **Figure 8—source data 2**  Enrichment results of the genes in the consensus module (colored ‘turquoise’)

Genes (69): C20orf202, SLC35D4, SMARCA1, SHANK3, BORCS8, CACNA1F, SAMM50, REPS2, EPS15L1, FDX2, RIMS4, OPA3, TBC1D25, GALR3, TRMT2B, ATRX, ANKRD24, ZNF229, L3MBTL1, MED31, ZMYM3, ZNF470, KCNQ2, PGRMC1, TIMM29, TANGO2, GAREM1, PACSIN2, RAB9B, PLPPR2, SMG8, ZNF180, FGF13, SUGP2, ASB12, RANGAP1, AP5S1, FGD1, MMP24OS, ISM1, ASXL3, LMTK3, TRIM37, KCNJ14, MBTPS2, CORO6, TRAPPC2, MEGF8, SPHK2, INSM1, SLC8A2, DNAJC5, UBXN6, ATP6AP2, PDCD2L, CABIN1, PPM1E, DDX3Y, TIPE1, ZNF630, FKRP, SYNJ1, PTGIS, ARVCF, CDKN2D, RWDD2B, DOK6, CELF4, PPP1R3F
Column: elife-70779-fig8-data2.xlsx-Raw_enrichment_results-Unnamed_2236
Caption: of the adjusted p-value of each term. See also Figure 8—source data 1 and **Figure 8—source data 2**  Enrichment results of the genes in the consensus module (colored ‘turquoise’)

Genes (67): ZNF512B, ZC3H7B, ZNF180, KPTN, TOX2, ARHGAP35, STEEP1, NCAN, CNFN, NOL4, CYTH2, NAPB, RIT2, SHD, LDOC1, UTY, NONO, DBP, CCDC188, EEF1A2, SMG8, PARVB, CASK, ZC4H2, MAGED2, B4GALT5, SNPH, SMIM17, SMARCA4, CCT8, ACR, CLTRN, ANKRD54, NHS, C17orf100, IFNAR1, PDE4A, PVR, SLC35E1, PANK2, ELAVL3, GDPD1, PTPRS, ARMC6, SULT2B1, RMC1, SLC6A4, RTTN, FTSJ1, TTLL1, WDR13, ZNF181, RADX, QPCTL, YWHAB, ADORA2A, ASXL3, PTCHD1, PGK1, TRIM37, OCRL, SEMA6B, CARM1, TASP1, USP27X, TIMM8A, MMP24
Column: elife-70779-fig8-data2.xlsx-Raw_enrichment_results-Unnamed_2237
Caption: of the adjusted p-value of each term. See also Figure 8—source data 1 and **Figure 8—source data 2**  Enrichment results of the genes in the consensus module (colored ‘turquoise’)

Genes (68): NPAS1, NKRF, GLA, EIF2S3, GDAP1L1, RTN4R, NF1, FSD1, RTL6, TOMM40, ARK2N, SIRPA, TMSB4Y, ANKRD29, DMWD, ZNF835, MCAT, MAPRE2, MAGEH1, PCSK1N, NDUFAF5, GRIK1, YIPF2, HAPLN4, SMG8, CA11, PLCXD1, SLC9A7, ZNF653, RAI2, NOL4, SLC25A42, PORCN, STMN3, SYNDIG1, DNAJC28, NAPA, UQCC1, NHSL2, AR, TEF, ZNF575, ZNF30, XPNPEP2, EIF3L, CLCN5, SAMD10, PVR, RNF24, SPATA2, SLITRK4, TIPE1, DBP, MED26, CBLN2, TINCR, RNF128, GDPD1, ASGR1, AP1S2, CDKN2D, UPB1, ACOT9, SPC24, KCNS1, RPS6KA6, LMTK3, YPEL2
Column: elife-70779-fig8-data2.xlsx-Raw_enrichment_results-Unnamed_2238
Caption: of the adjusted p-value of each term. See also Figure 8—source data 1 and **Figure 8—source data 2**  Enrichment results of the genes in the consensus module (colored ‘turquoise’)

Genes (67): BCAS4, ZNF541, GDPD1, TMC2, NUDT10, CLPTM1, BBC3, TOMM40, SLC16A8, ECSIT, APOOL, DNAJC5, AFF2, ARMCX1, KDM5D, USP51, SEPTIN6, TBC1D8B, CARM1, GART, ZNF74, APMAP, YPEL2, CSDC2, PIM2, TM6SF2, TIAM1, CA11, DHX40, TTC39C, MACROD2, XRCC1, FITM2, INO80C, SCML2, SYAP1, SYS1, TCEA2, NETO1, ARK2C, LRRC37B, PJA1, MAPRE2, PDK3, TMEM38A, SPAG4, BORCS8, ADRA1D, NUP50, SAFB, RAB3D, ASMTL, TBC1D25, UTP14A, RTL5, MPND, FXYD7, MYPOP, TIMM29, SULT2B1, SGSM1, DLG4, PEG3, CDK16, PTPRS, TTLL12, FUT1
Column: elife-70779-fig8-data2.xlsx-Raw_enrichment_results-Unnamed_2239
Caption: of the adjusted p-value of each term. See also Figure 8—source data 1 and **Figure 8—source data 2**  Enrichment results of the genes in the consensus module (colored ‘turquoise’)

Genes (66): RHOT1, SLC39A6, USP11, SLC5A3, CLTC, UBQLN2, ADNP, GEMIN7, ST8SIA5, BAIAP2L2, PHF20, ZNF304, YIPF2, NUDT11, DMKN, SLC35A2, ZNF711, OTUD5, SIN3B, SLC25A14, TAB3, FUT1, ARMCX3, SCARF2, MEIS3, IRGQ, PRNP, GRK3, YPEL2, YBX2, RNF113A, ZNF512B, ZNF441, PLPPR2, NOP56, CITED1, TTPAL, ENTPD6, NALF2, INO80C, GTSE1, PIGT, PCSK2, DESI1, IDS, ASMT, MPPED1, XK, SPHK2, TINCR, CABYR, YJEFN3, ZNF407, TULP2, HSD11B1L, CDKL5, SMARCA4, RBBP7, FRMPD3, NOVA2, NCAN, ZSWIM9, CLPTM1, OPRL1, HUNK, UBXN6
Column: elife-70779-fig8-data2.xlsx-Raw_enrichment_results-Unnamed_2240
Caption: of the adjusted p-value of each term. See also Figure 8—source data 1 and **Figure 8—source data 2**  Enrichment results of the genes in the consensus module (colored ‘turquoise’)

Genes (68): MIS18A, SERINC3, PDHA1, DHX40, SPIN3, SEMA6B, LOC102724200, NAP1L3, PPP1R37, OCEL1, WFDC2, PABPC1L2B, DBP, PYGB, GEMIN7, BEX5, LONP1, TMEM143, ARHGAP36, DHDH, GSPT2, MOCOS, SULT4A1, PTGR3, ARSF, KCNN4, PTRH2, CHAF1B, LOC102724594, ZNF521, NEURL4, TSPAN7, PIM2, ELAVL3, PPP5C, BFSP1, SREBF2, SPC24, TBC1D22A, PTPRA, PRPS1, TIMM29, ZNF69, SLC23A2, TULP2, KLHL22, EPB41L1, PI4KA, DLG3, NPHS1, CILP2, HAPLN4, MOCS3, ZNF749, LANCL3, SEZ6L, CD99L2, SAMD10, TMEM184B, TMEM255A, SLC8A2, ZNF41, REPS2, RHBDL3, HDHD2, SLC39A6, KCND1, SAFB
Column: elife-70779-fig8-data2.xlsx-Raw_enrichment_results-Unnamed_2241
Caption: of the adjusted p-value of each term. See also Figure 8—source data 1 and **Figure 8—source data 2**  Enrichment results of the genes in the consensus module (colored ‘turquoise’)

Genes (69): BABAM1, TCEA2, GALR1, ZNF653, MOCOS, POLR3F, TIPE1, KCNG1, HSD11B1L, TSC22D3, GNRH2, FHOD3, SIM2, BLOC1S3, PKIG, ATP6AP2, ASPHD2, RAB3D, FUT1, ACOT8, CLTC, ZNF878, NLGN4X, C1GALT1C1, RBM11, SYNJ1, LHB, KPTN, FAM133A, PBX4, SYN1, ZMYM3, GRIPAP1, SERPIND1, SEPTIN3, ZXDB, C17orf75, XK, PPP1R37, NHS, TMSB15A, PI4KA, MAGED1, SH3KBP1, MAGED4B, DHDH, MLLT1, OTUD5, ZNF45, LOC102724594, PNPLA5, KCNJ4, PNMA8C, CTIF, TNK1, SMARCA4, PABPC1L2A, PRRG3, CDS2, ZNF772, TM6SF2, SYNGR4, DLGAP4, KIRREL2, TAF4B, CA4, GINS1, TAFA5, STK26
Column: elife-70779-fig8-data2.xlsx-Raw_enrichment_results-Unnamed_2242
Caption: of the adjusted p-value of each term. See also Figure 8—source data 1 and **Figure 8—source data 2**  Enrichment results of the genes in the consensus module (colored ‘turquoise’)

Genes (68): ZNF563, NKPD1, NAPA, RBBP9, KCND1, CTSA, CASK, SNAP29, TULP2, GABRQ, ACSL4, PNMA8A, LHB, NRIP1, HS6ST2, MAGED4B, NONO, AVP, PNPLA3, LRFN3, DYNLT3, YJEFN3, DIAPH2, PSMD11, EXOC3L2, DYM, SCML2, GRIA3, CHGB, PTPRS, FAM156A, ECSIT, KCNG2, PTRH2, ARHGEF9, RBM11, NLGN2, MAP7D2, PLPPR2, JOSD1, STS, NDRG3, FHOD3, HLCS, ZNF222, OPRL1, MN1, ELK1, GPRASP1, LIN7B, ZNF14, IFNAR1, APPBP2, KCNJ14, NAP1L2, TCF20, KCTD1, NANP, ALG12, ABHD8, ATP9A, PSPN, ZNF549, YWHAB, CELF4, SPC24, TFE3, LONP1
Column: elife-70779-fig8-data2.xlsx-Raw_enrichment_results-Unnamed_2243
Caption: of the adjusted p-value of each term. See also Figure 8—source data 1 and **Figure 8—source data 2**  Enrichment results of the genes in the consensus module (colored ‘turquoise’)

Genes (68): SLC25A41, CDKL5, SEC23B, GRIPAP1, GPC3, TINCR, CHIC1, RAB3D, ZSWIM9, SYT4, ZNF335, SYTL5, CDK5R1, KRABD4, CYTH2, DNAJC28, C19orf73, CDH2, ZFP64, UBOX5, MARK4, DHDH, LOC102724594, FTSJ1, P2RX6, ZNF416, MCTS2, EIF1AX, PCDH19, MLLT1, SLC35G6, CELF4, CBX6, ZNF223, PITPNB, GPRASP2, DDA1, USP25, SHROOM2, FAM156A, NRIP1, SLC66A2, NSDHL, GPR173, AMER1, DHPS, RTL9, DSN1, LIN7B, BLOC1S3, PBX4, XIAP, BCAS3, CA4, PNMA8B, SYNE4, PANX2, LIPG, SAMM50, RRP7A, ELAVL3, DYRK1A, TOMM34, ZNF441, ZNF682, TRMT6, CCDC120, NHSL2
Column: elife-70779-fig8-data2.xlsx-Raw_enrichment_results-Unnamed_2244
Caption: of the adjusted p-value of each term. See also Figure 8—source data 1 and **Figure 8—source data 2**  Enrichment results of the genes in the consensus module (colored ‘turquoise’)

Genes (70): WDR45, CSTF2, TLK2, MARK4, CLIP3, LHB, ZNF233, PLPPR2, SYNGR1, CYP24A1, FGD1, DENND6B, SLC25A23, RTL5, SLC16A2, SAFB, FBXW9, XBP1, SLC12A5, NCAM2, POLR2A, PORCN, DOP1B, CNKSR2, ASB12, GPRASP3, SLC7A4, APPBP2, ZNF626, SETBP1, ZNF14, PIGT, MYO5B, SLC24A3, PSPN, IGSF5, RBM11, PACSIN2, ASIC2, TSPAN7, PARVB, GTPBP3, PAK3, ZNF69, TMEM143, ZIK1, TPX2, B4GALT6, LMTK3, PPFIA3, PPEF1, HPRT1, USP25, DCAF12L2, SYT4, CALM3, RBFA, CLCN4, FASTKD5, LRRN4, TSPYL2, PNMA3, METTL2A, ERCC2, C19orf73, MAGIX, ZNF653, TMEM191C, BLCAP, SLC9A7
Column: elife-70779-fig8-data2.xlsx-Raw_enrichment_results-Unnamed_2245
Caption: of the adjusted p-value of each term. See also Figure 8—source data 1 and **Figure 8—source data 2**  Enrichment results of the genes in the consensus module (colored ‘turquoise’)

Genes (70): KREMEN1, NRIP1, MAGED2, TCEAL1, BMP2, GAREM1, EBP, USP11, CRB3, ERCC2, ZNF878, NAA20, SIM2, LZTS3, ZNF530, CDH22, TMEM191C, TMEM132E, MGAT3, MAGIX, SYNGR4, SHISAL1, NNAT, LIN7B, WFDC2, PABIR2, PRDM15, ELAVL3, TNPO2, RLIM, PNMA6A, POLR1G, CITED1, ZNF285, DACT3, SYP, DRP2, UNC13A, TLK2, ZNF93, ADNP2, ZNF430, ATP6AP2, KLHL13, DOK5, ZNF529, ECSIT, TRO, FRMPD4, SMARCA1, SLC25A41, UBE2L3, ARK2N, HSD11B1L, CHODL, XKR7, TTLL1, SENP3, PDHA1, KLHL34, MAPK8IP2, TANC2, BCAS3, SLC17A7, APP, MBD1, SULT2B1, ZC4H2, SETBP1, PPFIA3
Column: elife-70779-fig8-data2.xlsx-Raw_enrichment_results-Unnamed_2246
Caption: of the adjusted p-value of each term. See also Figure 8—source data 1 and **Figure 8—source data 2**  Enrichment results of the genes in the consensus module (colored ‘turquoise’)

Genes (68): TBC1D25, ZNF563, PVR, ZCCHC18, ZNF441, OCRL, DDRGK1, ZNF653, TRO, TM9SF4, SH3KBP1, CBLN4, ZNF830, MBTPS2, ARK2C, TFF3, HLCS, STRN4, CACNA1F, MIEF1, ARMCX1, POLR1G, ARK2N, SHANK3, ZNF134, SYP, ACOT8, TTLL12, RTL8B, C19orf73, TUBB4A, GRIN2D, WDR44, CRNKL1, PNMA6F, ASXL3, SLC25A23, TMX4, MAGEH1, TP53RK, C2CD4C, FXR2, ZNF682, UBE2L3, MAP1S, RTBDN, ZNF382, METTL2A, ADAMTS5, SCAF1, CASK, SKA1, LONP1, VSTM2L, PABPC1L2B, AR, RTL6, NCAM2, PRPS2, NEXMIF, FOSB, CYB561, SPHK2, ZNF714, USP25, YPEL1, RASL10A, ZNF41
Column: elife-70779-fig8-data2.xlsx-Raw_enrichment_results-Unnamed_2247
Caption: of the adjusted p-value of each term. See also Figure 8—source data 1 and **Figure 8—source data 2**  Enrichment results of the genes in the consensus module (colored ‘turquoise’)

Genes (67): PRMT1, TLK2, ADSL, PABPC1L2A, DYRK1A, APP, SHC2, NOL4, ZNF626, NUP50, PGRMC1, RTL8C, SHBG, SULF2, KRABD4, HEMK2, PPFIA3, AURKA, KCNJ14, DHPS, SLC37A1, FKRP, DNAAF9, RTN2, PTCHD1, ZNF551, ZSWIM3, PLCB1, ZNF69, INSL3, ZDHHC15, LIG3, PWWP3B, ARMCX2, SYN1, MAP7D2, MAPK1, ZNF493, TRAPPC2, USP51, FOSB, TOMM40, ACE, YPEL1, NEFH, SULT4A1, ZNF567, WDR13, MLLT1, CACNA1F, PPP1R3F, PJA1, MAST1, ATP2B3, DBP, TNFSF9, TTI1, ECSIT, CFAP61, DCC, ST8SIA5, KIF3B, ARK2C, PLCXD1, CRB3, XPNPEP2, CHODL
Column: elife-70779-fig8-data2.xlsx-Raw_enrichment_results-Unnamed_2248
Caption: of the adjusted p-value of each term. See also Figure 8—source data 1 and **Figure 8—source data 2**  Enrichment results of the genes in the consensus module (colored ‘turquoise’)

Genes (67): CYTH2, MCOLN1, RTN2, SIRAL2, MADCAM1, IGSF5, NPAS1, MRTFA, PNPLA5, INSM1, ZNF875, MBD2, USP27X, TUBB4A, CA11, CYB561, QPCTL, KCNN1, PSPN, SLC9A7, SLC32A1, ELK1, BEX5, KCNB1, ZNF154, PPM1F, SLC25A14, ST8SIA5, NALF2, ZNF208, HDHD2, THOC5, ZNF66, NKRF, ZNF441, WDR4, ZNF878, MAPK1, GEMIN7, ASMTL, NAP1L2, ACOT9, PPP1R3F, RNF128, ATRN, DNMT3B, MAGEE2, SCAF1, GLRA2, PCSK1N, NCAM2, ADAMTS5, FBXW9, CSTF1, MAPRE2, RWDD2B, PDZD4, UBQLN2, CTSA, KCNH6, SMIM10L2B, LAMP5, EFNB3, FARSA, CPT1C, EIF1AX, RAD51D
Column: elife-70779-fig8-data2.xlsx-Raw_enrichment_results-Unnamed_2249
Caption: of the adjusted p-value of each term. See also Figure 8—source data 1 and **Figure 8—source data 2**  Enrichment results of the genes in the consensus module (colored ‘turquoise’)

Genes (68): RAE1, ZNF630, EIF2S3, USP27X, ZNF671, SLC9A6, HDHD2, ACTR5, ADISSP, TBC1D8B, B4GALT5, RPS6KA3, MCHR1, NLE1, FUT1, SEPTIN6, DLG3, ARSL, PRMT1, ZNF569, PKNOX1, TNFSF9, CLTRN, GTSE1, SLC16A2, NECAB3, PPP1R37, APP, ZNF280B, SPIN3, GPRASP1, L1CAM, CALR, NIPSNAP1, PPM1F, SYNDIG1, MYPOP, SAMM50, SLC25A41, HCN2, ZNF91, ACE, ARHGAP36, RAB27B, SLC35A2, INO80C, ZNF335, NUDT10, ZNF430, ZNF563, TIAM1, BBC3, LMTK3, ZNF69, MAST3, MAGEE1, PCP4, AP2A1, CHD3, CTIF, SPIN2B, OPA3, CAMSAP3, USP11, TNPO2, PAK5, CCDC47, RWDD2B
Column: elife-70779-fig8-data2.xlsx-Raw_enrichment_results-Unnamed_2250
Caption: of the adjusted p-value of each term. See also Figure 8—source data 1 and **Figure 8—source data 2**  Enrichment results of the genes in the consensus module (colored ‘turquoise’)

Genes (68): QPCTL, ZNF280B, PDK3, SLC39A6, CPT1C, APMAP, U2AF1, RNF113A, KCNAB3, DHPS, NUDT11, SLC12A5, SPATA2, ZMYM3, POLRMT, CDC25B, PMEPA1, ATF5, ZNF681, GPRASP2, WDR7, RLIM, DNASE1L1, MAP1LC3A, SLC25A23, DYM, KCNH6, PPP1R16B, MCOLN1, CNKSR2, NKPD1, SHROOM2, ZXDB, ATRX, CLCN5, SLC25A17, RSPH14, ADAMTS5, TULP2, MEIS3, SLC37A1, CERK, FHL1, NF2, PARVB, RTBDN, CLEC4G, ANKEF1, SULT2B1, AP2B1, NOVA2, GH1, AP1S2, PIK3R2, ZNF878, CCT8, PIM2, RAD23A, STK26, ZNF714, ZNF570, ZSCAN1, SPIN2B, FTSJ1, CTIF, MIS18A, PRPS1, ZNF41
Column: elife-70779-fig8-data2.xlsx-Raw_enrichment_results-Unnamed_2251
Caption: of the adjusted p-value of each term. See also Figure 8—source data 1 and **Figure 8—source data 2**  Enrichment results of the genes in the consensus module (colored ‘turquoise’)

Genes (67): TBC1D22A, SLC8A2, CRB3, MOCOS, CAMSAP3, CCDC47, ZNF563, MAST1, ZSCAN18, AP2A1, PPP5C, NUDT10, SNAP25, BCR, ZNF493, SCN4A, PORCN, SYN1, LIPG, FGF22, BLOC1S3, SPHK2, RBBP7, CABP7, GGT7, CLCN4, ZNF540, SACK1D, ST13, RAB22A, RAB3A, ARHGEF9, SMPX, HS6ST2, NACC1, PGK1, LANCL3, ENTPD6, NONO, GSPT2, TP53RK, TSC22D3, OTUD5, ZNF726, BCAS4, RHOXF1, LHB, AP5S1, DMWD, GRIK1, GNAZ, NEXMIF, ALOX12B, RRP1B, WDR4, SHISAL1, ZXDB, PRR36, DYM, ATP6AP1, ZNF473, FBXW9, URB1, RASL10B, ST8SIA3, GPRASP3, FGF13
Column: elife-70779-fig8-data2.xlsx-Raw_enrichment_results-Unnamed_2252
Caption: of the adjusted p-value of each term. See also Figure 8—source data 1 and **Figure 8—source data 2**  Enrichment results of the genes in the consensus module (colored ‘turquoise’)

Genes (66): NUDT11, TIAM1, MAGED1, ELK1, ZNF329, CALM3, LIPG, G6PD, EXOC3L2, FHOD3, C1GALT1C1, TUBB4A, CCDC157, MYPOP, PANK2, DBP, LDOC1, ATF5, BEX1, TRPC5, NHSL2, HCCS, KCNB1, LRRC37A3, PDXK, TCP10L, LIN7B, VAPB, MYO5B, PDE4C, TNPO2, GSS, GH1, ARHGEF9, PGBDF, EBP, PKNOX1, KCNC3, RPS6KA6, NUP50, ZNF208, ALOXE3, ISM1, TOP1, PYGB, CLEC4G, DNAJB7, ASB12, REPS2, VSTM2B, MBTPS2, GPC3, IER2, KPTN, KCND1, ADNP, TGFBR3L, TAFA5, DHPS, FARSA, PALM, BCR, NEDD4L, XK, ZDHHC15, DRICH1
Column: elife-70779-fig8-data2.xlsx-Raw_enrichment_results-Unnamed_2253
Caption: of the adjusted p-value of each term. See also Figure 8—source data 1 and **Figure 8—source data 2**  Enrichment results of the genes in the consensus module (colored ‘turquoise’)

Genes (68): CA11, RTBDN, CELF4, U2AF1, MAGED4B, GSPT2, PRR36, SSBP4, CCL3, C19orf12, MYO5B, DRICH1, TCEAL1, GNAS, SNAPC2, SLC2A11, RGS9, MSL3, FBXW9, TASP1, SIPA1L3, SCN4A, CACNA1A, URB1, ZNF473, GARIN5A, RNF24, HPRT1, IKBKG, NAPA, ACOT9, MISP, GRP, TBC1D25, MOCS3, HTR2C, XIAP, TNFSF9, ZC4H2, ZNF91, RTL5, PTPRT, NOVA2, ZNF544, AMER1, MMP24OS, GINS1, SIRAL2, C19orf73, NHS, GATD3, HUNK, TFE3, TSPAN7, CALR, L3MBTL2, RNF215, MAGEE1, DACT3, MAGEC3, MARK4, MBD1, HES7, PTGIS, SYNJ1, ZNF630, ALG12, HDX
Column: elife-70779-fig8-data2.xlsx-Raw_enrichment_results-Unnamed_2254
Caption: of the adjusted p-value of each term. See also Figure 8—source data 1 and **Figure 8—source data 2**  Enrichment results of the genes in the consensus module (colored ‘turquoise’)

Genes (66): RAI2, CITED1, VAMP2, EDN3, NANP, TGFBR3L, ZNF675, WDR45, ZSWIM4, PPFIA3, RTL8B, SLITRK4, B4GALT5, CACNG5, RIT2, TENM1, VPREB3, TCP10L, MCOLN1, DNAJC28, RANGAP1, MAST1, APOOL, CCNE1, ASPDH, KCNC3, EIF2S3, DCC, POLR1G, LRRC37A3, ATP6AP2, RNF152, AIRE, ADRA1D, PPP5C, ZC3H12B, FUT1, PRPS2, ATRX, KCNG1, CABIN1, CTXN1, SEC14L4, IL13RA2, PLPPR3, FAM156A, FKRP, GTSE1, ELL, SRSF6, NDUFAF5, TNPO2, MPP1, RAD23A, GGNBP2, RRP1B, MAGED4B, MOV10L1, MBD1, MIS18A, ERVK3-1, WDR13, ZNF541, FTSJ1, MMP24, DPF1
Column: elife-70779-fig8-data2.xlsx-Raw_enrichment_results-Unnamed_2255
Caption: of the adjusted p-value of each term. See also Figure 8—source data 1 and **Figure 8—source data 2**  Enrichment results of the genes in the consensus module (colored ‘turquoise’)

Genes (67): PANX2, SYNJ1, REX1BD, SNAPC2, GARIN5A, FOSB, TNFRSF11A, URB1, DHDH, AFF2, FARSA, L3MBTL1, ARHGAP35, ZNF711, CFAP410, ZNF584, ZNF681, RTBDN, ZC3H7B, CACNG5, CAMSAP3, CACNG4, SCML2, LSM14B, AZU1, PGK1, ADORA2A, FAM156A, PNMA8C, RTL8C, PJA1, PDXK, MAGIX, ZFY, UQCC1, SYT4, DHRS11, MCTS2, SPINT2, CASK, SLC35E4, SLC17A7, ZCCHC12, TSHZ3, PFAS, LRRC4B, SPATA2, GPR173, ZSWIM9, PRNP, EBP, PALM3, ELAVL1, PDK3, ATP9A, GART, DCAF12L2, SLC2A11, NACC1, TRAPPC2, CERK, RAB9B, MBD2, PCSK1N, MACROD2, SKA1, PABPC1L2B
Column: elife-70779-fig8-data2.xlsx-Raw_enrichment_results-Unnamed_2256
Caption: of the adjusted p-value of each term. See also Figure 8—source data 1 and **Figure 8—source data 2**  Enrichment results of the genes in the consensus module (colored ‘turquoise’)

Genes (68): ADAMTS10, ZCCHC18, TMEM59L, FLRT3, SCAF1, ZNF726, XPNPEP2, TRPM2, MRM1, CABIN1, CLEC4G, TSPYL2, PABPC1L2A, TBC1D22A, GLRA2, IDS, DENND6B, MAST1, SMIM10L2B, LHB, SS18L1, OSBP2, CALR, TAB3, SLC23A2, AIRE, PNMA8A, PRKACA, CDKL5, CATSPERG, CACNG1, ASPDH, RANGRF, BCAS4, CACNA1F, DLG3, ZFP64, SGSM1, PGRMC1, TBC1D25, MED16, IFNAR1, DCC, SYT3, SLC35A2, TEF, CHM, SLC5A3, CACNG4, RTN2, GPR173, SYNJ1, SETBP1, SPAG4, KRABD4, NALF2, RPS6KA6, RAB27B, TPX2, ANKRD27, NPAS1, CDH7, SHANK1, TOX2, CTXN1, TMEM143, ZNF132, IER2
Column: elife-70779-fig8-data2.xlsx-Raw_enrichment_results-Unnamed_2257
Caption: of the adjusted p-value of each term. See also Figure 8—source data 1 and **Figure 8—source data 2**  Enrichment results of the genes in the consensus module (colored ‘turquoise’)

Genes (69): INPP5J, ZNF324B, ARK2N, DDX3Y, MBD2, TMX3, CACNG1, ACACA, CCNE1, PCSK2, SLC25A14, AP1S2, DYNLT3, PRMT1, SMIM10L2A, DOP1B, IQSEC2, RBM12, WDR13, ST8SIA3, PNMA8B, NDEL1, GGN, SLC9A7, CDS2, NKRF, PDHA1, PWWP3B, SEZ6L, ZNF317, ELAVL1, ADGRL1, PSMD12, PRR36, KLHL26, SUMO3, KLK5, BBC3, SYNGR4, ADORA2A, CFAP410, ADNP, PIM2, FARSA, GDAP1L1, CSDC2, DNAJC28, HRH3, IFNAR1, CHIC1, LIN7B, RAD23A, TM9SF4, HDX, ZMYM3, R3HDM4, DIAPH2, DLG3, SHANK1, TAFA5, TDRD12, OPA3, CACNA1A, PPP1R3F, SBF1, TMEM185A, LRRC4B, TSPYL2, CYP24A1
Column: elife-70779-fig8-data2.xlsx-Raw_enrichment_results-Unnamed_2258
Caption: of the adjusted p-value of each term. See also Figure 8—source data 1 and **Figure 8—source data 2**  Enrichment results of the genes in the consensus module (colored ‘turquoise’)

Genes (67): TTPAL, MAPK8IP2, TGFBR3L, ARK2C, OR7D2, TSHZ3, GART, C19orf73, RAB27B, OTUD5, CALR, CABLES2, USP27X, SLC1A6, DOK6, ZNF324, DESI1, HSFX1, SPRED3, KLK7, NEDD4L, TSC22D3, KISS1R, SEPTIN6, SYAP1, SYTL5, KIF3B, PCDH19, PCSK1N, MOCS3, CDK16, KLK5, TRPM2, ADAMTS10, DNAJC28, HPS4, APOOL, CBLN4, ZMYM3, NONO, NACC1, BFSP1, ZSWIM4, TADA2A, KPNA2, SLC16A2, IQSEC2, GRIN2D, CRTC1, DMWD, PPP6R2, PSMD12, ARHGAP36, PHF20, SLX9, SLC9A6, CALM3, DRG1, UPB1, FGD1, CHAF1B, MEIS3, CPT1C, MYH10, SH3KBP1, CHGB, FAAP24
Column: elife-70779-fig8-data2.xlsx-Raw_enrichment_results-Unnamed_2259
Caption: of the adjusted p-value of each term. See also Figure 8—source data 1 and **Figure 8—source data 2**  Enrichment results of the genes in the consensus module (colored ‘turquoise’)

Genes (67): KCNG1, IER2, UPF3B, POLR3F, AURKA, SLC35A2, MAP7D2, USP11, ZNF711, ST8SIA5, GRP, ZBTB45, KPNA2, ZNF317, MYPOP, RYR1, DNMT3B, ATP6AP2, NONO, NUDT10, STK26, EIF4ENIF1, SLC5A3, ZNF559-ZNF177, EPB41L1, CSTF2, HOMER3, NEXMIF, ARSG, SNAPC2, SUMO3, ADARB1, SLC8A2, SERINC3, AFF2, PPFIA3, WDR7, RCVRN, AKAP8, REPS2, MAPK8IP2, SHANK3, MN1, DACT3, SIM2, ANKRD27, GPATCH1, RAD23A, MEI1, PALM3, AP2A1, RTL5, POLR2E, FGD1, CD99L2, KCND1, KLK10, KCNJ14, SGSM1, DUSP14, GID8, GART, LRRN4, CD226, KLK7, ACSL4, MAGED2
Column: elife-70779-fig8-data2.xlsx-Raw_enrichment_results-Unnamed_2260
Caption: of the adjusted p-value of each term. See also Figure 8—source data 1 and **Figure 8—source data 2**  Enrichment results of the genes in the consensus module (colored ‘turquoise’)

Genes (67): RNF152, ZNF41, NHS, SSTR2, IGLON5, WIZ, CITED1, CASK, SHANK3, RNF113A, PIM2, CHRNA4, ASMTL, PISD, DOP1B, SEC23B, ATP9A, CYTH2, ZNF559-ZNF177, WDR88, SLC17A7, DLGAP4, SLX9, HDHD2, TRMT2B, ST8SIA3, PITPNB, HLCS, NUDT11, NAP1L3, GRK3, CACNA1A, ARSG, PRKACA, ATF5, CNKSR2, NACC1, MAGEH1, PCBP3, KPTN, ZNF562, PAK3, GAS7, CTXN1, PKIG, BMP2, MAGED2, HNRNPL, TDRD12, NHSL2, MAGEE1, CSTF1, IGFL4, RTTN, IDS, TBC1D3L, PRRG3, ZCCHC3, GRIPAP1, HS6ST2, SLC5A3, KLK10, NECAB3, CBARP, TNFRSF13C, STRN4, SUGP2
Column: elife-70779-fig8-data2.xlsx-Raw_enrichment_results-Unnamed_2261
Caption: of the adjusted p-value of each term. See also Figure 8—source data 1 and **Figure 8—source data 2**  Enrichment results of the genes in the consensus module (colored ‘turquoise’)

Genes (67): CBLN2, HAS1, ZFP64, TNFRSF11A, NEDD4L, IER2, IGLON5, ADARB1, ZNF649, NRSN2, MAGED1, ARMC6, FAM133A, ZNF473, RHOXF1, USP51, KLHL34, COL6A1, TRO, RINL, GPR179, SYN1, PABPC1L2B, PGK1, SSTR2, ZNF562, SCML2, MAP1LC3A, ADGRL1, FAAP24, PIN1, ACR, TIMM8A, LRP3, LMTK3, NDRG3, TMEM185A, AP1M1, CHAF1B, TMX4, RAE1, KCNK15, SMIM45, RTL5, PPP5C, PRR14L, TRPC5, SLC24A3, TFE3, FKRP, NAPA, SCO1, ELAVL1, OTUD5, GABRQ, ZSWIM4, CTIF, COG1, KCNQ2, EFNA2, DYRK1A, XBP1, STS, GPC3, SEZ6L, SLC9A7, SCAF1
Column: elife-70779-fig8-data2.xlsx-Raw_enrichment_results-Unnamed_2262
Caption: of the adjusted p-value of each term. See also Figure 8—source data 1 and **Figure 8—source data 2**  Enrichment results of the genes in the consensus module (colored ‘turquoise’)

Genes (67): PLCB1, CDH7, PIN1, CITED1, ZNF649, GLA, EEF1A2, PTCHD1, SOCS7, TMEM255A, SHROOM2, VSIG10L, KCND1, COG1, PRMT1, SIM2, ASMTL, MAGED4B, ZNF541, NSDHL, PRDM15, RAB37, GPI, PABIR2, MAGEH1, APC2, PMEPA1, FTCD, TSHZ2, CDKL5, DEPDC5, CD99L2, UBQLN2, NETO1, CDK16, GPATCH1, ADAMTS10, DIAPH2, ARHGAP35, SLC1A6, TRIB3, DYM, SPHK2, EPS15L1, CCDC120, SLC25A42, COL6A1, GRP, ELK1, GGT7, PABPC1L2A, DSN1, KREMEN1, PALM3, ZNF615, RPS6KA6, SHFL, CACNA1A, KCNC3, ADPRM, SEPTIN3, FBXO27, RIMS4, ASPHD2, HTR2C, NAA20, PNMA8C
Column: elife-70779-fig8-data2.xlsx-Raw_enrichment_results-Unnamed_2263
Caption: of the adjusted p-value of each term. See also Figure 8—source data 1 and **Figure 8—source data 2**  Enrichment results of the genes in the consensus module (colored ‘turquoise’)

Genes (67): PNMA8A, GARIN5A, GRIPAP1, PNMA3, NAP1L2, AP2A1, RTL8B, TCF20, TMX3, USP11, MAP2K4, FTSJ1, RASL10A, ANGPTL6, WDR45, MC4R, HAS1, PCDH19, SHFL, STMN3, RAB22A, ARMCX1, ASMT, LIPG, LAMP5, ZNF317, FAM156A, PABPC1L2B, ACOT9, SPATC1L, LRFN1, CSNK2A1, MSL3, CYP24A1, HPS4, ZXDB, AKAP8, YWHAB, SRC, PDHA1, NPAS1, ZNF615, PDCD2L, HLCS, CFAP61, ZSWIM4, FTCD, DBP, HDX, TFF3, RAB37, PPP2R1A, FADS6, PRKACA, GRIA3, SLC35E1, WDR88, USP51, PTGR3, KLHL13, EPOP, GSS, YWHAH, PLK5, BORCS8, PRRG3, GRIN2D
Column: elife-70779-fig8-data2.xlsx-Raw_enrichment_results-Unnamed_2264
Caption: of the adjusted p-value of each term. See also Figure 8—source data 1 and **Figure 8—source data 2**  Enrichment results of the genes in the consensus module (colored ‘turquoise’)

Genes (68): MMP24OS, NLGN4X, FADS6, TIMM50, ARHGEF9, DOK6, LRP3, TTC3, DYRK1A, WDR44, WIZ, ASPDH, MAGIX, GABRQ, SPATC1L, ANGPTL6, RTL8C, BBC3, RNF152, ZNF41, CA11, EIF2S3, BLCAP, PIP4K2B, CSTF2, ARMCX3, CHIC1, REXO1, NCAN, DNAJC5, PAK5, RRP7A, VAPB, AP1B1, FRMPD4, PORCN, DOK5, TOMM34, SH3KBP1, ZNF610, KCTD2, MYO5B, TSPYL2, ARHGAP44, INSM1, SRXN1, PCNT, ATF5, ZNF711, MED26, WDR4, PALM3, ZNF615, ZNF181, PPP2R1A, PNMA8B, XIAP, PNMA6A, GALR1, UBQLN2, ADGRL1, KCNJ14, ICAM5, PABPC1L2A, ZNF562, RFPL2, TFE3, MN1
Column: elife-70779-fig8-data2.xlsx-Raw_enrichment_results-Unnamed_2265
Caption: of the adjusted p-value of each term. See also Figure 8—source data 1 and **Figure 8—source data 2**  Enrichment results of the genes in the consensus module (colored ‘turquoise’)

Genes (66): DIAPH2, SYN1, SMIM10L2B, ZGLP1, TMEM35A, KCNG2, SPIN3, MMP24, ICAM5, DYRK1A, NSDHL, HAPLN4, ANKEF1, NAPB, SCRT2, SHROOM2, LRRC4B, IL17RA, ZNF528, ZNF30, SLC16A2, TMEM38A, PNMA6F, CALM3, NNAT, SYP, GPI, LASP1, PACSIN2, SELENOV, KLF16, NEFH, FUT1, RTTN, SYN3, CBLN4, CYTH2, PDK3, GNAS, MAP7D2, PCP4, TNFRSF11A, ZNF473, ZNF512B, ZNF610, KCNS1, NAP1L2, MBD1, ARMC7, EBP, PRPS2, PPP2R1A, SLC1A6, MEIS3, AP1M1, ELAC2, DCAF12L2, PRKACA, KCTD2, PIN1, CCDC120, AMER1, ZCCHC12, PKNOX1, PITPNB, FGD1
Column: elife-70779-fig8-data2.xlsx-Raw_enrichment_results-Unnamed_2266
Caption: of the adjusted p-value of each term. See also Figure 8—source data 1 and **Figure 8—source data 2**  Enrichment results of the genes in the consensus module (colored ‘turquoise’)

Genes (66): GLA, FDX2, SMIM10L2A, PNMA3, ZNF528, CHIC1, PRDM15, DACT3, U2AF1, LARGE1, RLIM, PGRMC1, SAMD10, SYNDIG1, TRO, PDCD2L, XBP1, ADGRL1, TULP2, CBLN2, SLC8A2, KCNC3, SNAP25, SPAG4, FAM110A, ARMC7, ZGLP1, ZFP92, AURKA, XK, SPIN2B, TM6SF2, PCDH19, JPT1, SKA1, EID2B, FXYD7, BEX5, KCNJ6, SIN3B, TTLL1, TRAPPC2, SYT3, NIPSNAP1, ZNF534, LASP1NB, SYS1, CLCN4, CSNK1G2, WDR45, AKAP8, CDH7, LMTK3, ZC4H2, EIF1AX, VSTM2L, CACNA1F, TMEM121B, EDN3, TBC1D25, SHFL, SLC66A2, COX10, EPS15L1, SMARCA1, ELK1
Column: elife-70779-fig8-data2.xlsx-Raw_enrichment_results-Unnamed_2267
Caption: of the adjusted p-value of each term. See also Figure 8—source data 1 and **Figure 8—source data 2**  Enrichment results of the genes in the consensus module (colored ‘turquoise’)

Genes (68): WIZ, ZNF28, SYP, PEX26, OCRL, SLC37A1, AKAP8, TUBA8, APMAP, HS3ST3B1, PIGT, NF2, TRMT2B, TOM1, PDE4A, SLC16A2, OCEL1, ZNF468, ARMCX1, AP1S2, NKRF, TTI1, RRP1B, ANGPTL6, NEXMIF, PNMA6A, ZNF181, KPTN, ZC3H12B, CSTF1, TMSB15A, DYRK1B, DHDH, ATP2B3, TMX3, ZXDB, SLC35E1, DMKN, PLXDC1, JPT1, GGA3, RBM12, SLC9A6, HCCS, PPP1R3F, ZNF630, NETO1, B3GALT5, ISM1, ZNF534, STRN4, TCEA2, SHANK1, CNKSR2, LSM14B, DCC, RSPO4, GARIN5A, DYNLT3, FDX2, YJEFN3, USP51, WDR13, SULT2B1, RBFA, MCAT, BTBD2, KREMEN1
Column: elife-70779-fig8-data2.xlsx-Raw_enrichment_results-Unnamed_2268
Caption: of the adjusted p-value of each term. See also Figure 8—source data 1 and **Figure 8—source data 2**  Enrichment results of the genes in the consensus module (colored ‘turquoise’)

Genes (68): ARMCX5, AP3D1, ENTPD6, TUBA8, ATP6AP2, TMEM35A, PNMA6F, FTSJ1, MED26, AP1M1, RLIM, DOK6, TTLL12, ZNF468, WFDC2, RASD2, CILP2, UPK1A, ZNF286A, NAPA, ICAM5, WIZ, SLC32A1, SEPTIN6, PCSK1N, ZNF30, ADNP2, PDXK, C20orf202, KLHL34, RASL10A, USP27X, LHB, ARHGEF9, GRB2, SPHK2, WDR4, PHF20, OPRL1, KLK7, UBQLN2, SYAP1, CACNB1, GGA3, FHL1, CDKN2D, SS18L1, ZDHHC15, IGSF5, CACNA1F, ZNF28, TASP1, ASPDH, ABHD8, MSL3, BEX5, FKRP, ZNF845, DGCR6, SLC25A14, AR, CABP7, PTGR3, RAE1, PDZD4, PDE4A, MBD2, PSMC4
Column: elife-70779-fig8-data2.xlsx-Raw_enrichment_results-Unnamed_2269
Caption: of the adjusted p-value of each term. See also Figure 8—source data 1 and **Figure 8—source data 2**  Enrichment results of the genes in the consensus module (colored ‘turquoise’)

Paper: PMC9005191 (part 146 of 167)
